Paper: PMC10258026
Source: Rummagene, which extracts columns of genes from supplementary tables. Genes are given as human symbols even where the study used another organism, and not in the table's order.

Column: aging-15-204733-s001.xlsx-Sheet1-Supplementary_Table_1_List_of_differentially_expressed_genes_in_USP44-overexpressing_HepG2_cells
Caption: we identified 292 DEGs, including 115 upregulated and 177 downregulated genes (Figure 3A and **Supplementary Table 1**)
Genes (227): ZHX1, BRCA2, NACAD, TUBB8B, SYT7, KCNC4, ATF3, ZNF518A, KBTBD8, SYDE2, LASP1NB, B4GALNT3, ZZZ3, GCLM, CAVIN2, ZNF551, PPIG, THAP9, FOSL1, RIF1, ACTA1, BIN1, TSPAN5, GRIP2, CYSRT1, BDP1, IGSF23, ANKRD1, APOB, EFR3B, PRRG4, RPL17-C18orf32, RAD50, FOSB, FGF17, TTC3, HEG1, GEM, RCAN1, RNMT, RPL36A-HNRNPH2, ZNF488, TMEM200A, TMSB4X, CCND2, EGR1, ADAMTS7, CHURC1-FNTB, VASH1, GCLC, TNFSF12-TNFSF13, EDN1, ADCY1, FAM43B, RB1CC1, ARRDC4, EMILIN3, BCAT1, ASNS, HBB, ASIC1, LAMP3, ASXL2, PNRC1, LSP1, GBP2, ZNF791, FAM217B, TRIB3, JUNB, ZNF800, PLA2G4B, KIAA0513, MEGF8, ZFP1, CCNG2, NRP2, CAMSAP2, BICDL1, SLC7A11, ALPK2, PTPRC, ZNF816, KLF5, DAO, ZNF267, KLF10, TUFT1, USP44, FOSL2, THBS1, COL1A1, LDLRAD3, MFAP2, PID1, ZNF195, MEF2B, NYAP1, CCN2, ADAMTS2, CDYL2, CHD1, ASPNAT, PEDS1-UBE2V1, NR1D2, SBK1, EIF5B, SLC16A6, CCDC112, STK17A, CHML, SDC3, TPM1, TNFRSF25, COLGALT2, ALPL, DKK1, FZD2, CCDC137, PPP1R13L, TENT5B, GLB1L2, ANXA2R, LCN2, NFE2L2, SYTL4, HIVEP2, EREG, EEA1, NUAK2, CCL20, CWC22, JAG1, FSIP2, NKX2-5, GLIPR1, FBN2, ZBTB1, KRTAP2-4, ZNF385A, KLF7, GPRASP1, DLX2, GBP1, AKAP12, TIMM23B, RFFL, KRT17, PRF1, MAGEH1, KTN1, PALM2AKAP2, SMC3, NR4A1, RASD1, ZDHHC22, PCDHGC3, ROCK2, ZNF480, CYP1A1, HSPA6, SFRP5, VPS13A, SLC7A2, GATA5, MDFI, GPAT3, LDAF1, EGR3, SRXN1, VLDLR, CLIP1, APBA2, PGBD5, AMOTL2, EGR4, RAC2, CHD9, ESF1, TAMALIN, BAZ2B, ATP13A3, MAFF, GGTLC2, EEF1A2, DISP2, LCA5, ARC, CTRL, NEURL1B, COL6A1, SMTNL2, TAT, CCPG1, HIVEP1, ZKSCAN8, TXNRD1, FRMPD2, IFIT1, CCN1, C19orf38, WSCD1, NEXN, RGPD8, PYROXD1, GRHL3, SLC52A1, GPR22, FBLN2, RNF144B, RANBP2, ATP2B2, FOS, CYP24A1, NFAT5, NR4A3, ACTR1A, PLG, VSIG2, CEBPZ, NGFR, H2BC12, H2BC6, HIF1A, SPATC1L, CLGN, TEKTIP1
